Paper: PMC8831762
Source: Rummagene, which extracts columns of genes from supplementary tables. Genes are given as human symbols even where the study used another organism, and not in the table's order.

Column: DataSheet_1.docx-1-Luminex_Kit_IDs
Caption: Stored plasma samples from 12 Gambian children with acute clinical malaria (11, 12) ( **Table S1**)  Click here for additional data file
Genes (11): C5 CD163 CRP CSF3 CXCL10 IL10 IL6 LBP MMP9 MPO TFRC

Column: DataSheet_1.docx-6-Analysis_of_Uninfected_Control_Group
Caption: Stored plasma samples from 12 Gambian children with acute clinical malaria (11, 12) ( **Table S1**)  Click here for additional data file
Genes (9): C5 CD163 CRP CSF3 CXCL10 IL10 IL6 MMP9 MPO
